Paper: PMC9405190
Source: Rummagene, which extracts columns of genes from supplementary tables. Genes are given as human symbols even where the study used another organism, and not in the table's order.

Column: fcimb-12-913393.nxml--Gene
Caption: of four DEGs: ASMT, TMEM244, FOLR1, and COL3A1. The primer sequences were described in **Table 1**  Primer sequences used in the qRT-PCR experimentGAPDHASMTTMEM244FOLR1COL3A1
Genes (5): ASMT COL3A1 FOLR1 GAPDH TMEM244
